Paper: PMC10635223
Source: Rummagene, which extracts columns of genes from supplementary tables. Genes are given as human symbols even where the study used another organism, and not in the table's order.

Column: media-2.xlsx-ST4_SusieX-Unnamed_3
Caption: who had undergone one or more coronary angiogram that included an assessment of dominance (**Supplementary Table 1**)
Genes (5): ARID3B CXCL12 NKX2-5 SOST SOX6

Column: media-2.xlsx-ST6_Summary_mapped_genes-Unnamed_3; media-2.xlsx-ST6_Summary_mapped_genes-Unnamed_4
Caption: who had undergone one or more coronary angiogram that included an assessment of dominance (**Supplementary Table 1**)
Genes (94): A1CF ADPGK ALOX5 AOC2 ARID3B ARL4D ASAH2 ASAH2B ATP6V0E1 BNIP1 C11orf58 C5orf47 CCDC33 CD300LG CEP44 CFAP97D1 CHD1 CLK3 CNTN4 CNTN6 COMMD4 COX5A CREBRF CSK CSTF2T CXCL12 CYP11A1 CYP1A1 CYP1A2 DEPP1 DHX8 DKK1 DLG1 DUSP1 DUSP3 EDC3 ELL2 ERAP1 ERAP2 ERGIC1 ETV4 FAM174A FAM219B FBXO8 G6PC3 GOLGA6D HMGB2 HNRNPF INSC LIX1 LMAN1L LNPEP LOXL1 MAN2C1 MBL2 MPI MPP2 MPP3 MSX2 NAGS NEIL1 NEURL1B NKX2-5 NPY4R PCSK1 PML PPCDC PRKG1 RASGEF1A RASSF4 REC114 RGMB RIOK2 RPP25 SCAMP2 SCAMP5 SCRG1 SEMA7A SGMS1 SH3PXD2B SLCO4C1 SNUPN SOST SOX6 ST8SIA4 STOML1 STRA6 TMEM72 UBL7 ULK3 ZNF22 ZNF239 ZNF32 ZNF485

Column: media-2.xlsx-ST6_Summary_mapped_genes-Unnamed_11
Caption: who had undergone one or more coronary angiogram that included an assessment of dominance (**Supplementary Table 1**)
Genes (95): A1CF ADPGK ALOX5 AOC2 ARID3B ARL4D ASAH2 ASAH2B ATP6V0E1 BNIP1 C11orf58 C5orf47 CCDC33 CD300LG CEP44 CFAP97D1 CHD1 CLK3 CNTN4 CNTN6 COMMD4 COX5A CREBRF CSK CSTF2T CXCL12 CYP11A1 CYP1A1 CYP1A2 DEPP1 DHX8 DKK1 DLG1 DUSP1 DUSP3 EDC3 ELL2 ERAP1 ERAP2 ERGIC1 ETV4 FAM174A FAM219B FBXO8 FNDC3A G6PC3 GOLGA6D HMGB2 HNRNPF INSC LIX1 LMAN1L LNPEP LOXL1 MAN2C1 MBL2 MPI MPP2 MPP3 MSX2 NAGS NEIL1 NEURL1B NKX2-5 NPY4R PCSK1 PML PPCDC PRKG1 RASGEF1A RASSF4 REC114 RGMB RIOK2 RPP25 SCAMP2 SCAMP5 SCRG1 SEMA7A SGMS1 SH3PXD2B SLCO4C1 SNUPN SOST SOX6 ST8SIA4 STOML1 STRA6 TMEM72 UBL7 ULK3 ZNF22 ZNF239 ZNF32 ZNF485
